Paper: PMC11060757
Gene lists read by software from the paper's tables and supplementary files (Rummagene). Names were converted to human gene symbols, whatever the organism studied; row order is not kept.

Column: jpts-36-319.nxml-Table_2-Tract
Genes (5): SLF2 SLF1 FAS ATR FOXK2
